Paper: PMC7861016
Gene lists read by software from the paper's tables and supplementary files (Rummagene). Names were converted to human gene symbols, whatever the organism studied; row order is not kept.

Column: table_s1_ddaa225.docx-0-Gene
Caption: then examine the fractions of ancestral to derived alleles for 159 known HI-associated genes (**Supplementary Material, Table S1**)  Click here for additional data file
Genes (27): ACTB, ACTG1, ADCY1, ADGRV1, AP1S1, ATP2B2, ATP6V1B1, ATP6V1B2, BCS1L, BDP1, BSND, CABP2, CACNA1D, CATSPER2, CCDC50, CD151, CDC14A, CDH23, CEACAM16, CHD7, CIB2, CLDN14, CLIC5, CLPP, CLRN1, COCH, COL11A1

Column: table_s1_ddaa225.docx-0-Gene_1
Caption: then examine the fractions of ancestral to derived alleles for 159 known HI-associated genes (**Supplementary Material, Table S1**)  Click here for additional data file
Genes (27): COL11A2, COL2A1, COL4A5, COL9A2, COL9A3, CRYM, DCDC2, DIABLO, DIAPH1, DNMT1, DSPP, EDNRB, ELMOD3, EPS8, ERCC2, ERCC3, ESPN, ESRRB, EYA1, EYA4, FGF3, FGFR3, FOXI1, GATA3, GSDME, PJVK, RIPOR2

Column: table_s1_ddaa225.docx-0-Gene_2
Caption: then examine the fractions of ancestral to derived alleles for 159 known HI-associated genes (**Supplementary Material, Table S1**)  Click here for additional data file
Genes (26): ADGRV1, CEMIP, GJA1, GJB1, GJB2, GJB3, GJB4, GJB6, GPSM2, GRHL2, GRXCR1, GRXCR2, HARS2, HGF, HOXA1, HSD17B4, IGF1, ILDR1, JAG1, KARS1, KCNE1, KCNJ10, KCNQ1, KCNQ4, LHFPL5, LHX3

Column: table_s1_ddaa225.docx-0-Gene_3
Caption: then examine the fractions of ancestral to derived alleles for 159 known HI-associated genes (**Supplementary Material, Table S1**)  Click here for additional data file
Genes (27): LOXHD1, LRTOMT, MARVELD2, MET, MITF, MSRB3, MTAP, MYH14, MYH9, MYO15A, MYO1A, MYO1C, MYO1F, MYO3A, MYO6, MYO7A, NARS2, NDP, NR2F1, OTOA, OTOF, OTOG, OTOGL, P2RX2, PAX3, PCDH15, PDZD7

Column: table_s1_ddaa225.docx-0-Gene_4
Caption: then examine the fractions of ancestral to derived alleles for 159 known HI-associated genes (**Supplementary Material, Table S1**)  Click here for additional data file
Genes (27): PJVK, PMP22, PNPT1, POLD1, POU3F4, POU4F3, PRPS1, PTPRQ, RDX, RPGR, S1PR2, SDHD, SERAC1, SERPINB6, SIX1, SIX5, SLC17A8, SLC19A2, SLC22A4, SLC26A4, SLC26A5, SLC4A11, SLC52A3, SLITRK6, SMPX, SNAI2, SOX10

Column: table_s1_ddaa225.docx-0-Gene_5
Caption: then examine the fractions of ancestral to derived alleles for 159 known HI-associated genes (**Supplementary Material, Table S1**)  Click here for additional data file
Genes (24): SOX2, STRC, SUCLA2, SYNE4, TBC1D24, TBL1X, TCF21, TECTA, TIMM8A, TJP2, TMC1, TMEM132E, TMIE, TMPRSS3, TMPRSS5, TPRN, TRIOBP, TRMU, TSPEAR, USH1C, USH1G, USH2A, WFS1, WHRN
